Paper: PMC12204564
Source: Rummagene, which extracts columns of genes from supplementary tables. Genes are given as human symbols even where the study used another organism, and not in the table's order.

Column: pgen.1011650.s004.xlsx-Fig_5D-Immune_factor
Genes (5): CXCL1, IL17A, IL22, IL5, IL6
